Gene lists read by software from the paper's tables and supplementary files (Rummagene). Names were converted to human gene symbols, whatever the organism studied; row order is not kept.

Genes (21): ADH1C UGT2B11 F11 AGXT MAOB ACAT1 H2AC8 UGT2B10 MCCC2 ASS1 ADH1A TAT GSTA1 ADH6 MLYCD ADH4 SLC27A5 CFI ALDOB ARG1 DMGDH
Column: ott-12-10199.nxml--mRNA
Caption: high degrees were CYP3A4, PRKX, CYP1A1, CYP2C9, CYP1A2, CYP2A6, MAPK1, MAPK3, PIK3R1, and ITGA2 (**Table 5**)  Top Ten Genes Ranked By Degree After Analysis Of Signal-NetCYP3A4PRKXCYP1A1CYP2C9CYP1A2CYP2A6MAPK1MAPK3PIK3R1ITGA2

Genes (10): ITGA2 MAPK3 CYP3A4 PIK3R1 CYP1A2 CYP1A1 MAPK1 CYP2C9 PRKX CYP2A6
Column: ott-12-10199.nxml--Gene_Symbol

Paper: PMC6885655
